Paper: PMC11831881
Source: Rummagene, which extracts columns of genes from supplementary tables. Genes are given as human symbols even where the study used another organism, and not in the table's order.

Column: ANA-97-449.nxml-TABLE_1-Gene_symbol
Genes (30): NCAM1 VDAC1 FCGR3A CD163 CLEC11A CHI3L2 C7 C1R HSPA5 NPTX2 LTBP4 CFD SLC38A10 UCHL1 PI16 C1S LTBP2 COL1A1 MB CD44 CHIT1 PDIA4 PDIA3 GPNMB NID1 PGRMC1 NEFL SERPINA3 CHI3L1 CALR
